Paper: PMC7149851
Gene lists read by software from the paper's tables and supplementary files (Rummagene). Names were converted to human gene symbols, whatever the organism studied; row order is not kept.

Column: main.nxml--Gene
Caption: (i.e., β2-adrenergic receptor agonists, corticosteroids, and leukotriene modifiers) have been identified with some confidence (**Table 28.3**)  Recently Identified Pharmacogenetic Effects on Current Asthma Therapiesβ2-adrenergic receptor agonists (e.g., salbutamol, salmeterol)ADRB2Gln27GluPolyC (3′UTR)ARGIGSNORSPATS2LCOL22A1Leukotriene modifiers (e.g., montelukast, zafirlukast, zileuton)ALOX5rs4987105 (Thr120Thr)rs4986832 (5′ region)LTC4Srs272431(intron)CYSLT2MRP1OATP2B1CHRM2Corticosteroids (e.g., prednisolone, beclomethasone, fluticasone)CRHR1TBX21NK2RSTIP1DUSP1FCER2GLCCICOL2A1CYP3A4Combination Therapy (β2-adrenergic receptor–agonist and corticosteroid)HSPA8NOS3
Genes (19): LTC4S CHRM2 HSPA8 SPATS2L ADRB2 NOS3 COL22A1 TBX21 COL2A1 FCER2 SLCO2B1 TACR2 CRHR1 CYP3A4 DUSP1 ADH5 CYSLTR2 ALOX5 STIP1
